Paper: PMC4438640
Source: Rummagene, which extracts columns of genes from supplementary tables. Genes are given as human symbols even where the study used another organism, and not in the table's order.

Column: 12958_2015_Article_44.pdf-3-Gene
Genes (21): HAS2, EREG, ADAM17, EGFR, SOX2, BAX, TNFAIP6, PLAC8, PTX3, IGF1R, BCL2, IGF2R, SLC2A4, SLC2A1, GFPT1, BTC, PTGS2, GFPT2, AREG, ADAM10, POU5F1
